Gene lists read by software from the paper's tables and supplementary files (Rummagene). Names were converted to human gene symbols, whatever the organism studied; row order is not kept.

Genes (114): GRB2 VPS35 KRTCAP2 SAT1 ACTR2 RPS7 WSB1 EPAS1 TRAM1 SERPINE2 FN1 BHLHE40 MAGED2 DAZAP2 VDAC1 DCN RPL28 EIF4EBP2 UBXN1 TAX1BP3 WLS P4HA1 NCKAP1 LAMC1 NDRG1 TAGLN2 CNN3 ILK UQCRH ARL6IP5 OSTC TLN1 CAP1 VIM ANXA2 FUCA1 PPP1CB OSTF1 SPCS2 XBP1 BZW2 SLC44A2 SERPINH1 PRKCSH CTSB PLP2 RPS3A ARPC5 YWHAQ LGALS1 TES ADAM9 SPARC ACTN1 APP RNPS1 PERP RAB8A CAPN2 DSTN SQSTM1 MAT2A RPL22 TIMP3 S100A11 HSPH1 MYH9 PXDC1 MAPRE1 SDC4 CD9 ATP6AP2 CYB5A ERP29 PDIA3 ANXA5 SNX1 RAC1 VAT1 CCT2 LUM RALB MFGE8 RRBP1 NET1 SRI TPM4 ACTR3 PTTG1IP PEA15 PPM1G GNAS IMPDH2 VDAC2 S100A10 PPT1 GLUL ANXA1 ARF4 F11R HSP90B1 TIMP2 CAV1 HM13 SRSF9 LMAN2 AHNAK GOT2 TMEM109 SPINT2 SLC3A2 APLP2 F3 CFL1
Column: 41559_2024_2436_MOESM4_ESM.xlsx-Core_placenta_gene_names-Core_placenta_gene_names_used_for_the_chorioallantoic_conserved_gene_expression_analysis_taken_from_Armstrong_et_al_2017

Paper: PMC11239497
